Paper: PMC8375681
Source: Rummagene, which extracts columns of genes from supplementary tables. Genes are given as human symbols even where the study used another organism, and not in the table's order.

Column: Data_Sheet_1.docx-0-ISGs
Caption: the topological characteristics of the top 20 DEGs in this network are shown in **Supplementary Table 14**  The topological characteristics of the nodes in the ISGs-DEGs related PPI network. The listed nodes in this table include the top 20 ISGs-upregulated DEGs, top 20 ISGs-downregulated DEGs, and top 20 ISGs-non-DEGs  Click here for additional data file
Genes (42): ATF2 MAPK9 SEMA3A AIMP1 MR1 CASP3 TOB1 CD200R1 CALCA VDAC1 ALOX15 GALNT7 CAMLG GOT1 CXCL8 NOS2 IRF2 IL22 HHLA2 PDE4D PIGP PTMA NR4A1 MUC16 BECN1 LGALS8 HPRT1 MUC1 ORMDL3 STK16 FGFR3 CTLA4 PTX3 MAP2K1 ITCH BGLAP SPHK1 TLR3 IRX3 INHBB FOXA1 TFCP2

Column: Data_Sheet_1.docx-1-Gene; Data_Sheet_1.docx-2-gene
Genes (11): INHBB BGLAP CTLA4 HPRT1 CXCL8 SPHK1 ORMDL3 CALCA FGFR3 IL22 TLR3

Column: Data_Sheet_1.docx-12-ISGs-DEGs
Genes (63): GSTA1 RYR1 CHRNA1 FN1 MITF MAPT RAMP1 FAM107A AGT PPARGC1A SCN5A FEZF2 KCNJ11 THY1 LCN1 TNS1 IDO1 LGALS14 PDE4B NCAM1 LTF S100A1 CHI3L1 G0S2 CCDC80 ALB ACTA1 PIP NOS2 TNFAIP6 PDK4 LBP MUC16 AMOT TTN MUC6 S100A4 CRYAB DCN SPARC HSD3B1 CXCL12 DPP4 CALCA MAP1A NOX4 CSN3 PLA2G2A CLU KIT IL22 CST2 CSN2 ZEB1 IL6 EGF MMP2 NDRG2 COMP RARRES1 FGF7 TF PGR

Column: Data_Sheet_1.docx-13-The_topological_characteristics_of_the_top_20_ISGs-upregulated_DEGs
Genes (45): MAP1A TP53 KIT NTRK1 ESR1 EP300 ALB ITGA4 S100A4 ILK TTN KRAS DCN IDO1 AMOT TRAF6 FAM107A CLU HDAC1 CDK2 CRYAB HSP90AA1 ACTA1 NCAM1 MITF FN1 MUC16 MYC VCAM1 EGFR NOS2 IL22 HSP90AB1 DPP4 FEZF2 JUN MAPT PGR ESR2 TF HSPA8 SUMO1 MMP2 SRC PPARGC1A
